Paper: PMC4891818 (part 2 of 4)
Source: Rummagene, which extracts columns of genes from supplementary tables. Genes are given as human symbols even where the study used another organism, and not in the table's order.

Column: srep27114-s5.xls-SPRED2-symbol
Caption: Supplementary Table S4
Genes (341): HNRNPA1, ELAVL2, YTHDF3, PYM1, DAP3, EIF3D, RPL30, UPF1, EIF3F, EIF3L, RPS14, HADHA, SRSF1, ATP5F1B, SRSF6, MYO1C, VAPA, PDIA6, LYAR, NUDT1, NUCLEOLIN, SRRT, KIAA1217, TIAL1, PPIA, RPS3A, TRMT1L, HSPB1, IFI16, RACK1, MVP, XRCC5, RPL6, HSPA8, CKAP4, ANXA1, SRSF5, MRPS10, KRT9, MYL12B, TFG, ACTBL2, PRDX4, GSTP1, ASPH, SPRED1, ZC3HAV1, SNRPF, ABCF1, LARP4, MYL9, HNRNPH3, VCP, HNRNPC, TUBB, SRPK1, PUF60, HSP90AA1, KRT10, HSPA1L, SNRPG, RPS23, CPNE2, TUBB1, DNAJA3, RPL27, RPL31, SSR1, SRSF2, RPS5, KRT16, DHX9, IGF2BP2, GLUD1, RPL9, PURA, STRBP, CCT2, HNRNPA3, COLGALT1, USP10, RPL10L, EIF2S1, ZDHHC13, DDX3X, TUBA4A, H1-2, FXR1, HSD17B10, TUBA1C, RPL37A, SNRPA, SRP14, HNRNPCL1, KRT13, ACTA2, COPS3, NCBP1, TXN, YBX3, GRWD1, EEF1A1, PLOD3, STRAP, HNRNPD, LUC7L, RPS8, HSPD1, DDX17, FUS, RPS10, TRA2A, G3BP2, H1-1, IGF2BP3, PNPT1, CAPRIN1, AHNAK, RPL4, VDAC2, SEC23B, KRT5, LUC7L2, DNAJC9, RPLP1, RPL10A, MSI2, CORO1C, KHSRP, DDX1, TNRC6B, PDIA3, RPS25, RPS19, STRN4, RPS15, RPL15, CIRBP, YWHAG, RPS6, ENDOD1, RPLP2, EIF2S3, NPM1, DHX15, PLOD1, TCP1, HNRNPF, SNRPD3, KLHL12, RPS6KA6, PARP1, AGO1, RPL8, DSP, TUBB4B, NSUN2, TJP2, YWHAQ, ATXN2L, CHLSN, ALYREF, CCT7, RPS2, KRT1, ILF2, PKM, EIF2S2, PABPN1, H1-5, SFPQ, PABPC4, RPL14, DDX5, FAM120A, LARP1, RPL22, PRDX1, RPS4X, RPL19, PRSS3, RPS24, RPS9, HNRNPA2B1, DDX21, DAZAP1, VDAC1, DHX30, MYH9, SNRPD1, VIM, MYO6, MOV10, CTTN, RPS15A, SLMAP, SSB, STRN3, RPL36, NAT10, XRN2, HNRNPM, TSLIG3A, HSPH1, RPL27A, LARP4B, PURB, EIF3H, NONO, JUP, DPF2, HNRNPR, DDB1, P4HB, RPL24, YBX1, RSL24D1, HNRNPK, CPNE7, HNRNPU, XRCC6, EIF3B, LAMA3, LGALS3BP, SEC23A, SNRNP70, PRMT1, U2AF2, RPS21, TTN, RRBP1, RPS3, SNX9, DDX6, RPL11, SF3B6, CDC5L, QDPR, EIF2AK2, H2BC21, AP2A2, PARP4, ANXA2, HNRNPDL, TIA1, ELAVL1, LUC7L3, AGO2, STAU1, RPL23A, YWHAZ, PHB1, RBM39, TAF15, RBMS2, TOP1, C1QBP, NCBP2, SMARCC2, SNRPC, RPL23, ILF3, DHX36, RPLP0, HNRNPH1, CSTB, ATXN2, VAPB, PRMT5, RPL35A, RPL3, HNRNPA0, SYNCRIP, MTDH, SLC25A5, UGGT1, RPS7, TRA2B, RBM6, RPL7A, TRMT61A, PHAX, KRT6B, PGAM5, FLNA, SRSF3, SRSF7, BAG4, CCT6A, RPS17, SPRED2, RPS13, PRPF39, TPM3, G3BP1, PLEC, SMARCC1, ACAT1, SNRPB, EWSR1, EPRS1, MGST3, MATR3, CAV1, SNRPE, SKP1, PABPC1, DNAJC10, GRSF1, RTCB, HNRNPAB, NIFK, KRT14, RTRAF, KRT75, EIF5B, HSPA9, RNMT, EIF3A, ACTB, RPL5, HNRNPUL1, MYH10, ATP5F1A, STOM, RBMXL2, RPL13A, EPPK1, CAVIN1, HSP90B1, KRT2, RPL12, HSPA5, SRSF10, RPL18, RDX, RPS16, SNRPD2, SEC24A, RAP1GDS1, STRN

Column: srep27114-s5.xls-NME3-symbol
Caption: Supplementary Table S4
Genes (457): RPS23, EIF2AK2, RPL24, CAVIN2, CCT8, RPL36, HNRNPH1, RTCB, SF3B1, EIF3A, NAT10, SERPINH1, EEF1A1, GRSF1, HNRNPL, TSR1, HNRNPK, HNRNPAB, ABCF2, PABPC1, KRT78, SRSF7, AGO3, RPS6, ARID1B, RPL18, EMD, PSMC5, SERBP1, MTPAP, RPL12, PSMC6, RPL30, H1-5, ITGB4, UPF1, SMARCB1, TUBA4A, TUBB3, NXF1, HNRNPM, RPL9, RPL6, ADAR, SSB, NUDT21, DAP3, SNRPG, SFPQ, RPS8, DHX30, TOP1, AHNAK, RPL37A, SRSF6, MRPL23, USP10, EPRS1, RPLP0, TMEM33, KRT75, MYBBP1A, PABPN1, NCBP2, DDX24, DDX6, SRSF5, EIF3F, RPL38, PSMB3, SEC23B, SF3B4, AP2M1, H1-1, PUF60, RRP12, AP2B1, MARK2, MRPL49, PSMD1, RPS5, ENO2, FDFT1, KRT14, RSL24D1, DDX1, XPO5, AGRN, MYH10, RCN2, RARS1, EIF2S1, CLTCL1, TFG, PSMD13, DDX21, CLTC, TAF15, MRPS27, SLC25A6, APOBEC3C, CAPRIN1, RPS16, EIF3L, CPNE2, YWHAZ, RPL27, SRSF1, SMARCC1, RPL7A, SRPK1, ILF2, AP2A1, SNRPB, KRT5, PSMB5, PSMA6, PRKRA, POLRMT, PCBP1, RPL15, HNRNPA3, PTCD3, KRT2, SF3B6, MRPS9, MTDH, CSTA, CAD, MYL9, RPL13A, CCT6A, H1-2, KRT10, SSR1, MRPL22, LSM14B, EWSR1, ACTBL2, RPS3, LGALS3BP, SF3A3, ASCC3, EIF4G1, TXN, SERPINB1, ARHGEF2, POP1, NKRF, FARS2, IFIT5, CDC5L, G3BP1, TUBA1C, DARS1, SYNCRIP, HNRNPR, ASPH, NIFK, EIF2S2, STAU1, PHAX, PSMC2, DAZAP1, PSMD3, RPS25, RPL4, PPP2R1A, ACTL6A, EBNA1BP2, SRSF2, KRT9, PFKP, ATP5F1A, NOP56, LSM14A, EIF3H, SND1, HNRNPA1, UGGT1, RPS19, RBBP4, ELAVL1, PRDX1, HNRNPC, PARP4, RPL19, TRMT1L, GSTP1, SERPINB6, FXR2, LUC7L2, SMARCA4, ARID1A, DDX55, RPS14, LARP4B, NUDT1, RPS20, MRPS21, NME3, HSPA1L, EXOSC10, KPNA1, RPLP1, XRN2, HSPA8, PPIA, GRWD1, TRMT6, RPL8, U2AF2, SNX9, ALYREF, SRSF10, ERAL1, CAVIN1, ATP5F1C, PURB, PYM1, MGST1, SLC25A5, LARP4, SF3B3, SLC25A13, IGF2BP2, RPS15A, PRRC2C, TUFM, IGF2BP1, CCT7, DPF2, TRIM25, G3BP2, PSMD12, SNRPA, ANXA2, CIRBP, LRPPRC, PRPF19, PRKDC, VCP, RPL31, TIMM23, MACF1, LUC7L3, AKAP8L, NME1, TMOD3, ZFR, RPL10, IMPDH2, ATP1A2, DDX5, LDHA, ILF3, RPL14, HSPH1, PTBP1, MOV10, CSNK1A1L, TEX10, XRN1, CCAR2, XRCC5, MATR3, GNL3, TRA2B, RPL22, HNRNPDL, FAM120A, NOP2, RUVBL1, RPS2, RPS9, SNRPF, DHX57, PSMA5, C1QBP, XRCC6, QDPR, TCP1, GCN1, RBMS2, DDX3X, MCRIP2, AIFM1, SRP14, BAG4, RPL23, GART, RPS7, TSLIG3A, RPS3A, YWHAG, SRSF11, AGO2, RTRAF, RRP8, TEP1, SKP1, HSPB1, SNRPE, RPS24, TBL2, ZC3HAV1, ANXA1, FLNC, KPNB1, EIF2S3, LYAR, SCAF4, SNRNP70, ACTA2, RPS15, HNRNPH3, ACTB, FXR1, NONO, SNRPD2, MTREX, LSM12, HSPA5, GEMIN5, PARP1, TNRC6B, PPAN, RPL10L, TUBB1, POLR1E, STRAP, DSP, HNRNPA0, IGF2BP3, ATP1A1, BRIX1, PSMA7, RPS17, CHCHD3, HSP90B1, RPL11, RSL1D1, PABPC4, ABCF1, RPL5, HNRNPF, SEC24A, PHGDH, YBX1, TUBB2A, PCNA, HNRNPA2B1, HNRNPU, H2BC21, MRPL39, ATP5F1B, SNRPD1, TTN, SSBP1, DDX28, HNRNPUL1, RPS4X, RPS27, RACK1, SF3B2, PRSS3, RPL3, TFAM, TRMT61A, TUBB6, ZNF800, KRT16, DDX17, TUBB4B, CHLSN, EEF1A2, RPN1, TRIM28, RPL10A, DSG1, CCT2, DHX15, ATP2A2, EIF3B, NAP1L1, PDIA6, SMARCC2, RUVBL2, FUS, RTCA, SERPINB5, RPS21, C8orf33, IARS1, PURA, PLOD1, HSP90AB1, RBM4B, RPS13, NPM1, DHX36, HSD17B12, HSPA9, MRPS22, PSMC3, MVP, TIAL1, LARP1, AGO1, DDX46, RRBP1, SRRT, SLC25A4, RBM39, RPL13, TIA1, SNRPD3, DHX9, TOE1, PCBP2, AP1B1, NCBP1, DYNC1H1, IQGAP1, YBX3, HNRNPUL2, EIF3D, TUBB, KRT1, CKAP4, DHX29, RBMXL2, PRMT5, IFI16, AP2A2, SUPV3L1, RPL23A, KIF2A, KPNA3, DNAJC10, YTHDC2, MSI2, HSP90AA1, P4HB, NUCLEOLIN, HNRNPD, KIAA1217, CDKN2AIP, PDHB, PSMD7, ATP2A1, RPLP2, AKAP8, ATAD3B, RPS10, NSUN2, HUWE1

Column: srep27114-s5.xls-PFN2-symbol
Caption: Supplementary Table S4
Genes (422): HNRNPA0, RPS19, RBM6, LARP4B, TJP1, LARS1, RBM28, ILF2, HSPA9, MYBBP1A, DARS1, XRCC5, DDX46, PIP5K1A, RPL18A, ACTA1, HSPA5, TSR1, PYGB, HLA-E, UBAP2L, TDRD3, NONO, RPS10, MRTO4, DHX30, YTHDC2, AP2A2, H1-5, DDX6, WWP2, DPF2, LGALS3BP, RPS8, H1-2, FXR2, EIF2S3, TOP1, SPANXN4, EXOSC9, RPL13A, EBNA1BP2, RPS6, CYFIP1, RBM10, ELAVL1, HNRNPA2B1, RPL30, AGO2, MRPL15, PRKRA, DNAJC10, MTDH, RPL8, G3BP2, TUBB, TRA2A, KRT24, EIF3H, LARP1, IGF2BP1, SRSF2, SF3B1, PARP4, SNRPA, UPF1, KRT2, TUFM, XRN2, RFC1, SSB, GNL2, TTN, FUS, PNPT1, ZC3H4, SRSF6, SERBP1, BRIX1, SNRPD1, RPS7, RPL24, SCARB1, PURA, FLNA, CTCF, RFC4, TBL2, DRC1, PYM1, RPL10A, HNRNPK, SRSF1, GPATCH4, SEC16A, DDX47, PPAN, P4HB, LAMA3, EIF6, SSBP1, SND1, DEK, RPS15, VASP, AGO3, MRPL11, BAIAP2, RPS3, SRSF7, CLTC, ACTBL2, RPS20, PCBP2, KRT6C, HNRNPF, RPS23, SMARCA4, MRPS21, RPLP1, PFN2, LUC7L2, AGO1, RPS2, PRPF19, HNRNPH3, PRRC2C, ARHGAP30, DDX28, POTEE, EPRS1, DHX36, TFG, RPL11, XRCC6, LUC7L3, DHX15, RPL6, KRT10, RPS14, FARS2, EML3, RPS24, RPS9, CAVIN1, CDKN2AIP, PTCD3, SPTBN1, RRP8, MRPS22, ABCF1, MVP, USP10, DDX17, IFI16, FLNB, DDX31, MRPS18B, ENAH, HSPA4L, PPP1R1B, BOP1, HP1BP3, HNRNPUL2, ATP5F1A, FAU, DSP, TFAM, RPL7A, SNRPG, DDX21, DDX3X, SF3B2, CIRBP, GTPBP1, RPL35, G3BP1, DDX1, NUFIP2, EIF2S2, CHTOP, ZC3HAV1, TUBB4B, HNRNPUL1, RTCB, MRPS9, RPL3, MOV10, UGCG, PPP1CB, USP39, NIFK, LIG3, AFG2B, DHX57, YTHDF3, STRBP, NOP2, CPSF6, ZCCHC8, U2AF1, DAZAP1, EVL, RPL12, SNX9, RPS5, SRSF9, GTPBP4, PWP1, RPLP2, HNRNPR, RPS4X, RBM34, TRA2B, RPL22, SRPK1, EXOSC3, ACTA2, CLTCL1, KRT5, SART3, RPL15, GTPBP10, TSLIG3A, BAG4, EXOSC2, SNRPC, MRPS28, RPL28, RPL4, DDX24, RBM3, MRPS5, RPL36, ERI1, YTHDF2, ARID1A, HNRNPM, MACF1, KRT9, NCBP1, KHSRP, HNRNPA3, STAU1, HSPA1L, TIAL1, SRP14, GNL3, NPM1, NACC2, TUBA1C, ALB, SYNCRIP, IARS1, HNRNPC, NAT10, POP7, C8orf33, RTCA, GTF3C1, SF1, HNRNPH1, TNRC6A, SLC38A6, DDX51, AP2A1, HNRNPA1, DHX9, STRAP, POLRMT, PABPC4, GEMIN5, HNRNPDL, AP2B1, EIF5B, H2BC21, DECR1, RPL19, SRSF5, GRSF1, SNRPD2, SFPQ, IGF2BP2, KRT71, FXR1, SNRPB, SF3A1, RTRAF, PARP1, SF3B4, MRPS27, DDX18, TIA1, PDIA6, EEF1A1, RPS13, POLR2E, HNRNPAB, SRRT, PLOD1, SNRPE, APOBEC3D, RARS1, RPL18, RBMS1, ARHGEF2, RBM39, SNRPA1, RPL31, ALYREF, TNRC6B, RPS17, RNMT, CKAP4, APOBEC3C, RPL23, RSL1D1, HSPH1, MARK2, ACTB, DDX5, C1orf35, GPHN, PUF60, SMARCE1, AMPD1, AIMP2, RPL38, RRS1, EWSR1, U2AF2, VPS13D, YWHAZ, HEXIM1, NKRF, RRP1B, PLOD3, TRIM28, TRMT6, NHSL3, KARS1, SAFB2, HSPA8, PABPC1, GBE1, CHLSN, HSPA4, QDPR, YBX1, CAPRIN1, RPS25, RRBP1, RPLP0, TRMT1L, ASPH, RPL23A, FMR1, TMEM132D, KRT75, RPL37A, THAP4, EIF2S1, KRT13, EXOSC5, SEC23A, NSUN2, SQOR, KRT1, DAP3, HNRNPD, DNAJC21, RPL27, PRMT1, FAM120A, NCAPH, MYH9, RUVBL1, RPL10L, HNRNPU, YBX3, RPL26L1, POP1, RPL14, DNAJC9, PTBP1, HNRNPL, EIF2AK2, TAF15, RPS21, RPS16, RPL5, EXOSC10, SRSF3, RPL27A, KRT14, RPS15A, GRWD1, NFX1, ILF3, RPS3A, TUBB3, TMA16, CHD8, TUBA4A, H1-10, SNRNP70, WASF2, CCNE1, PRPF39, TRIM25, SF3B3, IFIH1, CAD, C1QBP, RPL9, ABI1, ATP5F1B, NUCLEOLIN, IGF2BP3, RPL13, SMARCB1, TOE1

Column: srep27114-s5.xls-CSNK1E-symbol
Caption: Supplementary Table S4
Genes (776): MCF2L, FYCO1, TDRD3, H1-2, ASCC1, PRSS1, KRT16, EFTUD2, DHX57, MRPL54, EEF1A1, SNX24, CFAP20, YBX3, HSPH1, MRPL24, NOL7, SRRM2, DHX36, EIF3K, RPLP0, RAMAC, GAPVD1, HNRNPA0, UBE2B, DDX1, THRAP3, P4HA1, KRT2, GRSF1, RPL24, RPS15, XPC, TOP1, RPS28, LIG3, SNRPA, RPL19, EWSR1, TCP1, TUBB, PCBP2, ITGB4, RPS8, PSMD5, SDAD1, NAP1L1, RBM7, ZNF76, YWHAE, AGO3, RPL7L1, GLUD1, SUPV3L1, PCM1, ERI1, C1orf35, ACTA2, YTHDF3, EXOSC3, LMNA, CDKN2AIP, GLYR1, SYNCRIP, PFDN2, BRIX1, NUFIP2, PER2, SERBP1, DAP3, ZC3H4, DPF2, BCAS2, CCDC137, EEF1A2, SEC24B, PYM1, MMP2, SSR4, GNL2, DHX30, PUF60, GYS1, MRPS11, SSRP1, TARDBP, EXOSC2, LUC7L2, EIF3F, HSP90AA1, RPS23, FGFBP1, RPN1, FAM120A, RPL5, RO60, AKAP8, SMARCC2, TJP2, RPL12, XRN1, RPL6, PURB, RPL23, KHSRP, ARHGEF2, FAU, RPS24, TUBA4B, MRPS28, RPS14, ZC3HAV1, EIF2S1, TIA1, CPNE5, CHTOP, FLNA, DDX3X, ZFC3H1, CKAP4, DDX54, CCAR2, RPL11, IGF2BP1, RPL27A, SF3B5, SFPQ, RRP15, HNRNPF, DARS1, PNO1, DDX21, WDR6, HSP90B1, EPB41L5, LUC7L, PJA2, EXOSC9, DDX55, BAZ1A, RBM6, FIP1L1, TPP1, AKAP8L, FLNC, RBM47, MRPL21, GRWD1, YWHAZ, NRAP, RBFOX2, CTNND1, PSMC5, RPL4, RPL34, TBL2, PDXK, KPNA4, H2AZ2, RPL13A, MRPL1, PA2G4, BAG4, SNRPB, TRA2B, MRPS5, PAK1IP1, RPL8, SART1, NUCLEOLIN, ZNF862, AGO1, PRPF38B, DST, RPL10A, PLOD3, ATP1A1, XRCC1, EEF1G, NGDN, PNPT1, USP9X, RPS7, MRPL53, PDIA6, BUD23, DLAT, ITCH, KRT17, G3BP2, POLR1A, ARID1A, YWHAH, MRPL39, MRPL40, SPTAN1, EIF3D, MOV10, SRPK1, PABPC4, RTCA, TRIM56, HNRNPD, OGDH, DECR1, KRT9, DHX15, GEMIN5, RPS6, AP2S1, MRTO4, HNRNPK, IARS1, EIF3H, FMR1, LAMB3, SF3B4, EXOSC10, TNRC6B, DSP, RPS27, ANXA7, TMEM40, EIF2B1, MICAL3, SPAG9, TUBB2A, AFG2A, SRSF5, PCNA, ZNF638, XRN2, WDR5, LARP1, CTCF, KRT6C, RTRAF, RRP1B, TRMT6, TOE1, SLC7A5, GAPDH, PRRC2C, NCBP3, PPIA, DNAJC9, HSPA6, PDE4DIP, ZC3H18, DHX29, TUBA1A, EEFSEC, GTF3C1, MYBBP1A, CCT6A, HSPE1, PLOD1, CPVL, KYAT3, EEF1B2, AMPD1, CLTC, PLEC, GART, RPL7A, WDR26, NUSAP1, RPL35, RACK1, DNAJB11, TRMT1L, RPL18, ARMC8, DNAJA2, RPS4X, IQGAP1, EIF5B, SNRPC, DDX10, HADHA, EPRS1, PPAN, RPL36, DDX18, U2AF2, TRA2A, RPLP1, HSP90AB1, ZCCHC8, SMARCE1, MATR3, RTCB, NOP56, BAG5, SACK1A, STAU1, STRAP, RRBP1, TRIM3, HSPA5, NCKAP1, NAV3, DDX5, CRY2, TFAM, RANBP10, NONO, ELOA, METTL16, RPL3, DUSP23, ILF3, HNRNPL, TEX10, ACTBL2, SLX9, YBX1, PSMC2, POLR2A, PAN3, CUL5, TP53BP1, CMAS, LUC7L3, RPS9, TUFM, HNRNPDL, RSL1D1, KRT7, EBNA1BP2, APOBEC3D, SF3A1, CAVIN3, DDX50, DDX6, RIOX1, SRSF3, KRT5, STRBP, AGL, ADAR, DEK, HNRNPAB, USP10, DDX23, YTHDC2, FASN, RPL13, CTNNA1, BOP1, MICU2, BAG2, EIF3L, GTPBP4, SRSF6, PHGDH, NOP2, IFIT5, KRT76, RPS15A, NUMB, H1-10, TUBB1, ZNF672, SLC25A5, SEC31A, PES1, CLIP1, EIF2AK2, TNRC6A, TIAL1, TRIP12, DDX4, VPS13D, ZNF618, MRPS31, WWP2, RFC2, AGAP3, JUP, NOM1, GYS2, ELAVL1, PRPF4, FXR1, ZRANB2, CTR9, FKBPL, PTBP1, SRSF7, HADHB, CPSF6, TUBB6, P3H1, PRPF3, RFC1, XRCC5, OLA1, SMARCA4, KIF1B, SLTM, HSPA8, ACADM, RPS2, EIF4A3, GAR1, EPS15, ARF1, SND1, HNRNPA2B1, SEC23B, LARS1, SNRPF, PRKACA, MTHFD1, MRPS35, AKAP9, RPL15, RPS10, GADD45GIP1, LARP4B, PRPF31, KARS1, RBM39, RNMT, MRPS23, RPL22, MRPL22, SRRT, ILF2, STK4, ZC3H15, FAM199X, TTN, CRY1, FARSA, SRP72, HNRNPA3, ABCF1, CDH3, SRSF1, RRS1, RBM34, CLTCL1, TAF15, HP1BP3, SNX9, KPNA1, CSDE1, CSNK1D, FTSJ1, FUBP3, AP2M1, SCRIB, PIP5K1C, VPS13B, KRT14, NOP58, PDHB, LGALS3BP, AATF, IGF2BP2, PRMT1, HNRNPUL1, TRMT61A, HNRNPM, RUVBL2, RPL31, TMX3, CTTN, BCR, CAD, U2AF1, PARP4, POLRMT, KRT15, APOBEC3C, ZNF770, EIF3G, UACA, SMARCB1, H1-0, SQOR, SF3B2, HNRNPC, SNRNP40, PPP2CA, IVNS1ABP, RARS1, KPNA3, RESF1, AP1B1, GNL3, CCT2, HEXIM1, MVP, DDX46, IGF2BP3, SPTBN1, RPL26L1, KRT75, TJP1, RCL1, KIAA1217, KRT1, EIF2S2, TRIM21, CPNE2, AP2B1, EIF2B5, PURA, RPL14, ATXN2L, TUBB3, ARAP3, NIFK, HSPA4, WDR82, NEMF, DDB1, MRPS22, PWP1, HSD17B10, RPL10L, HSPA9, ATP5F1A, HNRNPCL1, EIF2S3, NSUN2, SNRNP70, GPATCH4, HCFC1, MRPL37, BYSL, PARP1, EEF1D, AP2A1, ACTB, NCBP1, UPF2, ELP1, SNRPG, RPS21, SRPK2, RPL37A, TSR1, C1QBP, PRKAR2A, HSPB1, SART3, RBM4, CAVIN1, DNAJC10, LAMA3, FAM110A, TFG, SF3A3, TRIM25, UGGT1, AFG2B, FUS, CIRBP, STIP1, RPS3A, TUBB4B, SGPL1, SNRPD1, AP5Z1, CAPRIN1, DYNC1H1, CHD2, DDX24, SRP14, DYNC1I2, CDC5L, CAVIN2, MRPL11, DGKA, PDCD6, CYFIP1, MRPS18B, PPP6R3, RBM4B, SAV1, DDX41, ZC3H7B, RPS17, RPL35A, TIMM50, CSNK1E, GPATCH8, SF3B1, TUBA1C, CTNNB1, RRP12, POP1, SMARCA2, SNRNP200, STUB1, TMF1, SNRPD2, MAP7D1, FLII, RPS3, RPL9, SSR1, RPL30, NUDT21, SRSF2, RPLP2, POLR1G, DDX17, CTSB, OSBPL3, HNRNPR, RPS20, SF3B6, TRIM7, CSNK1A1, SF3B3, RCN2, GTPBP1, PYGB, RPL38, PER1, CDC37, PRP4K, CCNK, RRP8, NSA2, AHNAK, RBM28, UPF1, TRIP10, MRPS9, NKRF, CPSF1, RPS16, ALYREF, RPL27, MRPL38, TSLIG3A, SACK1H, P4HB, CHLSN, RPS25, LTV1, PRKDC, PABPC1, ELP3, RPL18A, MRPL15, SON, DAZAP1, POLR1B, SNRPD3, SLC1A5, EIF6, H1-5, C8orf33, NXF1, SNRPE, MYO18A, CDC42BPA, PCBP1, ATP2A1, SEC23A, POLDIP2, AP2A2, ATP5F1C, H2BC21, SEC24C, TOP2B, TRIM28, TPR, SMARCA5, PRDM11, HNRNPA1, FLNB, SSB, PRKRA, SAFB2, XPOT, SRSF9, NAT10, EIF3B, KRT10, AGO2, ASPH, QDPR, HSPA4L, RPL22L1, KRT6B, TRMT112, AIFM1, MSI2, MPP2, DKC1, FN1, NQO2, RPS5, MRPS27, PRPF6, BSG, HNRNPH3, SUPT5H, RPL28, MCC, DNAJA1, LAMC2, HNRNPU, KNOP1, MTDH, SRSF10, MTREX, LDLR, CSNK1A1L, HNRNPUL2, ARHGAP12, ZSWIM8, SRSF4, KRT13, RBM10, EXOSC7, SSBP1, POLR1C, PKM, U2SURP, HSPD1, RASAL2, SRRM1, HNRNPH1, PRPF19, MRPL43, LYAR, RPL23A, CDCA8, VCP, PABPN1, SEC16A, RUVBL1, MARK2, EIF3A, UNC45A, HTRA2, KLHL8, DDX31, NPM1, YTHDF1, PARN, RPF2, LARP4, MYL9, RPS19, PAIP2, MYL6B, ALB, CHD4, MACF1, SMARCC1, CPSF2, FAM110C, DHX9, LAS1L, WDR77, PELP1, TUBA4A, RPS13, ATP5F1B, IFI16, XRCC6, SCAF4, HSPA1L, BAG3, DDX27, G3BP1

Column: srep27114-s5.xls-STYXL1-symbol
Caption: Supplementary Table S4
Genes (222): HNRNPU, DNAJA1, CCT6A, WRNIP1, KARS1, HNRNPF, PFKP, EVL, PUF60, RPL38, PRKDC, DDB1, RPL19, EEF1A1, BSG, KRT13, RPL4, TUBB6, ACSL3, RPL15, FUS, ATP5PF, AKAP8L, HSPD1, HSP90B1, MYO1A, ACAT1, KRT17, DSC3, DSP, ERLIN2, RPS2, PKM, TUBA1C, ENO2, KRT75, MTCH2, CDSN, HSPA8, YWHAZ, RPS23, KRT6A, TMEM33, DSG1, TOMM40, ACSL1, SLC25A22, RPLP2, FASN, SLC25A1, YAE1, RPL7A, PHGDH, HNRNPUL1, SDF2, ACTBL2, SQOR, ITGB4, RPN2, TGM3, ACTA2, PFDN4, SSR1, NAMPT, RO60, DNAJB11, CTNNB1, ATP5F1B, GCN1, HRNR, HSPA9, SSR4, DHCR7, LYZ, CTNNA1, CCT5, PLEC, NPM1, RPS27, NCCRP1, ESYT2, KRT31, HSP90AA1, KRT15, DARS1, KRT1, KRT10, RPL3, CCT2, ATP5F1A, HNRNPH1, HSPB1, TUBB2A, QDPR, AIFM1, CCT3, SERPINB12, CTSD, CCT7, PSMD2, DSC1, PKP1, TUBB3, DCD, SPTLC1, DNAJA2, KRT78, YBX1, TUBB1, PSMC1, ASPH, NUCLEOLIN, PDXK, RPLP1, SLC25A4, ATP5MF, SLC25A5, RPLP0, TUBA4A, TFG, MGST3, ATP5F1C, KRT5, AGL, CAD, PSMB1, EEF1A2, JUP, KIAA1217, DDX3X, TCP1, DYNC1H1, STYXL1, PFDN2, KRT2, BAG2, FLG2, RPL37A, ACADM, TUFM, SLC1A5, CTPS1, DNAJC10, KRT76, KRT4, VBP1, DPM1, KRT14, NACA, CCT8, HSPA1L, RUVBL2, TUBB4B, HSP90AB1, HNRNPK, SRPRB, SLC25A13, HUWE1, YWHAG, SDHA, SCAMP3, AFG3L2, PSMC5, KRT6C, PFDN5, KRT6B, ALB, TIMM50, SLC25A11, RPS8, GFPT1, PSMB5, RPL23, LGALS3BP, CNP, HSPA5, KRT3, EEF1B2, ACTB, MT-CO2, PRDX1, RPL14, RPS15A, RUVBL1, PDHB, ATP1A1, KRT16, PSMA6, KRT9, UQCRC2, TRA2B, YBX3, ATP1A2, TTN, ARG1, PRKCH, TUBB, SLC16A1, MTHFD1, MCM3, KRT71, RPS3, PRSS3, ATP2A2, HNRNPH3, PSMC2, MVP, TAF15, RPS6, CANX, RPN1, RPL13, EPRS1, EMD, PPP1R1B, NTPCR, RPL24, PSMA5, KRT18, RPS14, RPL11, SQSTM1

Column: srep27114-s5.xls-RIOK2-symbol
Caption: Supplementary Table S4
Genes (694): PYM1, PNPLA6, H1-10, KRT85, ALB, LARP4B, CAVIN2, PSMA2, GAPDH, DDX54, KPNA3, DSP, KIF5C, POLR2E, PTBP1, CPNE7, PPP2R1A, DDX1, C3, AHCY, ETF1, CPNE2, KPNA4, C1orf35, DDX27, RPL12, MRPS26, EIF4A3, CPSF1, HNRNPAB, YWHAE, PNPT1, MRPS15, DDX50, SDHA, PYCR2, SRSF6, FGFBP1, SNRPF, HECTD1, PSMA5, RBFOX2, RPL13, IFI16, SLC25A5, SRP72, TRMT6, TSLIG3B, HNRNPA0, NUCLEOLIN, NCBP1, TIA1, FXR2, PTCD3, TOP1, MRPS11, RPS27L, SMARCC2, KRT75, CCT7, NOP58, RAB15, FTSJ3, SFRP1, ELAVL2, TRIM28, CMSS1, ALYREF, SPOUT1, ACAT1, RPS27, RUVBL1, FMR1, STRBP, SEC23B, PRPF19, EEF1B2, YBX3, SNRPC, SMC2, LDHA, NRAP, DARS1, NKRF, RBM28, PRKDC, MRPL49, RUVBL2, LGALS3BP, ATIC, NOP16, PUF60, SART3, HSD17B10, LACTB, RBM39, HNRNPR, RFC5, H2AZ2, KRT2, DNAJA1, CIRBP, EIF2S2, CPSF6, THRAP3, FLNA, RPL10A, GPATCH4, RCC2, UTP15, SRSF7, COPS3, RAMAC, PITHD1, RBMX, MTHFD1, HNRNPH3, COPS5, MRPS28, LDHB, PSMD13, CAD, CCT3, GLO1, RPS24, GLOD4, FRG1, AGO1, MRPS35, RPL36AL, RPS10, HSPA1L, MYO1C, SNRPE, XRCC6, LSM12, ANXA2, MRPS16, RPL19, LUC7L, RRM1, AMPD1, PPIF, PRSS3, DDX18, RNF25, YTHDC2, ATP5F1C, DHX36, MYO1B, NIFK, NSUN2, HSPD1, WDR5, NAP1L1, USP10, HNRNPL, BRIX1, RPL13A, SCARB1, PPP1R10, RPP30, UGP2, CKAP4, SRSF1, SDF2L1, PRDX6, PRMT1, NOP53, RPLP1, DHX57, TUBB, SLC25A6, MTREX, ZNF326, LRRC1, AP2A2, SMARCE1, EPRS1, ECHS1, POLR1G, TUBA1C, VPS29, CUL5, DIMT1, DUT, EIF2S1, RSL1D1, KNOP1, RCN2, MYH9, RPL38, PSMD12, PPP1CC, G3BP1, H1-5, CFL1, CHLSN, PURB, RFC1, MOV10, RFC2, TRA2A, ILF3, XRN2, RNF150, RPS3A, FASN, RPL18, WDR6, TNRC6A, MDN1, U2SURP, MRPL54, SNRPB, HNRNPDL, ENO1, GART, SNRPG, RBMXL2, SLC25A3, MRPL22, EXOSC10, DNPH1, MSN, CSNK1A1L, PKM, ATP2A1, TNRC6C, PPP2R2A, MYBBP1A, PPP2R2D, PPP2R1B, LRPPRC, USP5, RACK1, SMC4, RPS20, CCT2, MRPL46, KRT5, FUS, KLHL4, MAP7, GSTP1, UBE3A, RPL3, HSPE1, DNAH12, HINT1, ACTA2, RDX, NPM1, FKBP1A, ZC3H4, SHMT2, SNRPD2, MRPS31, AP2B1, CCDC171, HYOU1, TSLIG3A, RPL36, HNRNPUL2, SSB, LGALS1, AK2, RPS8, CDC5L, EEF1G, CUL1, PRPSAP2, MRPS18B, VPS26B, MRPS5, COPB1, ANXA5, KIAA1217, RMP64, DNAJA3, G3BP2, TRIM29, EIF6, RPL37A, WDR12, MRPS14, MRPL12, AP2M1, SUPV3L1, MCM2, TUFM, SDHB, AGO2, EIF2AK2, BET1, DKC1, PPP1R15A, GSPT1, TNRC6B, EIF3F, ATP1A2, RTCB, COPS4, RPL10L, GRHPR, MATR3, PLEC, SF3B4, CCT6A, SERBP1, HBE1, RPL35, FAU, CSE1L, RPL6, COPS9, UTP23, HSD17B4, ILF2, SNRNP70, MRPS6, SDCCAG8, YWHAH, C8orf33, TFAP2A, NTPCR, VCP, DDX56, HNRNPA3, DDX6, YWHAZ, PDIA3, HNRNPA2B1, RPL4, MIF, DHX9, U2AF2, GRSF1, RPS28, RPL23, H1-2, TCP1, RPLP2, RPL31, RPL5, RPL28, SSBP1, ELAVL1, KRT76, VPS35, ENO2, ZC3HAV1, ACTN1, RPS15, PARP4, ARID1A, HNRNPD, SEC16A, CSDE1, HNRNPCL1, SF3B2, RPS16, PLOD1, DDX3X, RFC4, LAMB3, HSPA8, PFDN2, ARAP3, TUBB1, AKAP8, RPS25, PHB1, NME1, KRT13, RPS19, KRT6B, ARF1, HSP90AA1, RRS1, DYNC1H1, KBTBD6, PCNA, CSTA, CBX1, YBX1, RPS4X, VPS26A, PCBP2, ATP5F1B, SRP14, FBXW8, RPL10, SAR1A, TRIM25, KRT17, IQGAP1, RPS15A, RPS6, EIF5A2, NASP, RPL14, RBMS2, KIF2A, CAV1, BAG4, SRP68, ASCC2, RIOK2, FARS2, MRPS22, CKB, SUGP2, SRSF2, PWP1, DRG1, ELOA, TUBA4A, RNMT, HSPA4, EIF5A, RPS3, CDC42, PABPC4, NSDHL, LAMC2, FAM120A, NONO, PPIA, DDX5, TEP1, EEF1D, MCRIP2, PPP2R2C, IGF2BP2, LAMA3, MRPS7, PPP2CA, BCS1L, CHTOP, KRT14, ALDH9A1, HNRNPC, RPL8, MRPS23, RPL9, MRPS27, TMC1, PDCD6IP, POP1, RPA1, RRBP1, COXFA4, IPO7, HSP90AB1, EXOSC5, EEF1A2, GNL3, TAF15, NXF1, MCM3, SMARCA4, RPS17, TIAL1, MRM3, TAGLN2, AP1B1, ASCC3, MRPS34, SRSF10, SLC25A43, LUC7L3, EEF2, EIF3H, MSH2, SF3B3, KPNA1, MRPS2, RPS23, CDS1, ABCE1, CTSD, SRSF4, CDKN2AIP, KRT1, ATP6V1B2, EWSR1, POLR3H, GLYR1, FAM3C, CCT5, ABCF1, HNRNPH1, RTCA, PRDX4, PRDX1, NUFIP2, RPS14, PFN2, SRSF5, QDPR, HNRNPUL1, UQCRC1, AHNAK, RPL7A, RPS13, UPF1, CAVIN1, HNRNPU, TSR1, TFG, BTF3, DDB1, GEMIN5, PPA1, SEC61A1, LAMC1, EIF1AY, MRPL51, GFPT1, RPL27A, UBQLN4, PARP1, DAP3, GNL2, KTN1, USP14, CUL4B, ATP1A1, RNH1, NACA, FBL, AGO3, MRPS21, RPS11, KIF1B, ABHD13, DDX17, RPL22, RPL35A, ACTBL2, MRPS9, GTPBP4, XRN1, STAU1, MCM4, WDR77, SYNCRIP, VIM, NRDC, EIF3A, LAMA5, SRRT, KRT10, H1-0, DDX21, TCAF1, HSPA5, PSMB7, TUBB6, PDIA6, DNAJC10, SKP1, RARS1, SRPK1, RPF2, EPB41L5, SFPQ, ACLY, RTRAF, ADAR, ZCRB1, RAB1A, CNDP2, MRPL11, TUBB4B, HADHA, SET, RPL15, AP2A1, EIF2S3, TRMT1L, KRT9, RPL27, SRPRA, HPRT1, SND1, YWHAG, PABPC1, STRAP, RPL24, TFAM, BYSL, TKT, SRSF9, ATAD3B, PFN1, CBR1, FXR1, MSI2, RPS5, KRT24, HNRNPF, PSMB5, HNRNPM, DHX30, MDH2, LUC7L2, PRKRA, LETM1, LLPH, XRCC5, RPL26L1, PGAM5, ALDOA, RRP1B, UBA1, BANF1, C1QBP, IPO4, UBAP2L, RPL11, RPL18A, SKIC8, RPS7, HSPH1, H2BC13, ACTL6A, PRRC2C, ZMAT3, CTPS1, MAP7D1, RPN1, RPL30, H2BC21, NHP2, DDX23, NCBP3, MRPL47, MVP, ATXN2, HNRNPA1, ATP5F1A, RPS9, KRT6C, RPLP0, TRA2B, PLS3, RBM4B, HSP90B1, NAT10, MCM7, HNRNPK, EEF1A1, CLIC1, RRP12, DHX15, MYO1E, PPP1CB, ASPH, IPO5, MRPL1, KRT6A, DSG1, RPRD2, PABPN1, LARP1, STAU2, OAT, CLTC, HMGB1, IGF2BP3, LYAR, SAR1B, SNRPD1, HBB, P4HB, RSL24D1, HSPA9, CAPRIN1, DAZAP1, RPS2, RPL23A, CNN2, PTDSS1, PURA, SNRPA, MTDH, PGK1, CCT8, RPS21, YWHAB, ACTB, SF3B6

Column: srep27114-s5.xls-PPP1R1B-symbol
Caption: Supplementary Table S4
Genes (80): RPS6, HSPA8, HNRNPK, CPSF1, BAG2, HSP90AA1, TFG, PRSS3, RRBP1, PPP1R1B, RPL11, TUBB, PRDX4, KRT6B, KRT16, HRNR, KRT9, KRT14, RPS3A, RPS14, RPS8, PRDX1, LIN9, TTN, TUBA4A, RPL31, HNRNPH1, SLC25A5, CAPNS1, DNAJC10, HSPA4, KRT10, ATP5F1A, RPL18, S100A14, KRT2, LGALS3BP, FUS, FLNB, TUBB1, RPL38, DDX6, HSPA1L, BAG4, ACTB, PPIA, U2AF2, HNRNPUL1, ACTBL2, TUBA1C, HSPH1, RPL8, HSPA9, KRT5, LUC7L2, HNRNPF, EEF1A1, YWHAZ, NUCLEOLIN, CSNK1G3, KRT13, TUFM, RPS3, FLNA, TUBB4B, KRT75, KRT78, SDHA, RPLP2, STOM, TCP1, RPLP0, KRT1, HSPD1, HSPA5, UQCRC2, MVP, CSNK1G2, DSP, HSPA4L

Column: srep27114-s5.xls-ADCK4-symbol
Caption: Supplementary Table S4
Genes (394): ARL1, MYBBP1A, CASP3, ELAVL1, EIF3L, PRMT1, MASP1, PMPCB, SLC25A3, SNRPD3, KRT24, U2SURP, BAG4, KRT14, RPLP1, RRBP1, LAMC2, G3BP2, PABPC4, JUP, HSP90AA1, SLC16A3, DSG1, STRAP, TUBB3, PPIA, ARHGEF2, DSP, ATP5PO, YWHAZ, CLTC, RPS23, FAM120A, RPS10, KRT76, XRCC5, KRT17, EIF2S3, RPL27, H1-5, CAVIN1, IFI16, RPS5, QDPR, HNRNPL, RPL10A, RPL14, RPS19, TIMM13, IGF2BP1, TFG, HNRNPM, RPS8, STAU1, MVP, RPL15, PWP1, SLC7A5, DDX6, RPS3A, U2AF2, HNRNPR, HNRNPF, EIF2S2, RPS24, TIMM23, ATP1A2, AGO2, TEP1, PLEC, LGALS1, SLC38A2, RPL38, ATP2A3, RPL22, APOBEC3C, ACTA2, RPL12, HNRNPUL2, NUCLEOLIN, RPS27, RTCB, SLC25A13, CAD, SLC25A4, HARS2, RPS14, ASPH, KRT71, DPF2, RPN1, ACTL6A, H1-2, SNRPN, UPF1, SSR1, CCT5, NCBP2, EXOSC3, RPL3, FXR1, ATP5PD, PGAM5, ATP2A1, DHX36, NONO, DDX1, RPL27A, RPS15A, TIA1, TSLIG3A, SLC25A11, SNRPF, HSP90AB1, CCT6A, CCT8, UGGT1, PFKP, SMARCE1, SRPK1, GRWD1, RPL26L1, RTRAF, RPL18, SRSF1, TSR1, EIF3D, MRPS25, RPS15, SNRPD1, PARP4, DNAJA2, MYH9, SRSF3, P4HB, CCT2, DNAJC10, HNRNPA3, FUBP3, MOV10, H2BC13, GTPBP4, SNRNP70, CDC5L, PRPF19, SUPV3L1, NAP1L1, SRSF7, HNRNPDL, GAPDH, SNRPA, LSM12, H2BC21, ACADVL, CANX, G3BP1, ALYREF, SNRPC, CTPS1, TUBA4B, RPL18A, IGF2BP2, COQ8B, SRSF11, DHX15, KRT6C, HNRNPD, RPL31, TUBA1C, SEC23B, HSP90B1, SEC24B, XRN2, SRSF10, EWSR1, NIFK, ATP5F1C, DNAJA1, REPIN1, ELAVL2, LGALS3BP, PRDX1, RPS13, LYAR, TUBA4A, FUS, EIF2S1, DDX18, ILF3, SRSF4, LONP1, KRT75, PDXK, SNRPD2, KYAT3, SSR4, RACK1, TRA2B, LUC7L2, RPS16, PDIA6, AP2B1, KRT5, RPL23, ATP2A2, STRBP, HNRNPCL1, RPL37A, ACTB, EEF1A1, TUBB, PPP1R15A, SART3, KRT7, HSPE1, GRSF1, ARAP2, HNRNPA2B1, SLC25A1, PCNA, RBFOX2, PTBP1, TPP1, RPL35A, HNRNPH3, HNRNPH1, HSPA5, USP10, TUFM, RPS20, CTTN, EIF3A, RPL23A, HNRNPAB, RPL13A, RPS25, CCT7, HNRNPA1, TECR, HSPD1, PABPC1, SNRPE, HACD3, TCP1, RUVBL2, YWHAG, MTDH, ARID1A, AGO1, TAF15, SF3B3, RPL28, TIAL1, MYO1C, RPL24, RUVBL1, EIF3H, HNRNPA0, FAU, YTHDF3, RPL19, DDX17, RBMXL2, ATP5F1A, RPL8, KRT6A, ALDH3A2, RPS28, PARP1, PMPCA, TNRC6B, DDX5, EEF1A2, BAG2, ACTBL2, SLC25A6, SNRPB, DHX30, MRPS15, C1QBP, SRRT, HSPB1, RPS9, SYNCRIP, HNRNPU, RPS17, ATP5F1B, KRT9, HSPA1L, RPL30, IGF2BP3, HNRNPC, KRT16, ZC3HAV1, SLC25A5, EIF3B, RTCA, LARP1, DDX21, TIMM8A, SERBP1, ANXA2, BSG, RPL35, RPL9, TUBB1, DDX3X, KRT3, PURA, RPL7A, SMARCA4, LMNB1, RPS3, ATP1A1, RBM39, APOBEC3D, RPLP0, RPLP2, EIF3E, PNPT1, DAZAP1, TUT4, PRKRA, ERLIN1, CKAP4, RPS2, CCT3, ABCF1, SLC16A1, SRSF9, KIAA1217, TUBB6, NUFIP2, UQCRC2, RPS21, HSPA8, LAMA3, RPL11, SEC23A, SRSF5, MSI2, RPL10L, PCCA, TOP1, RPS4X, WDR82, PABPN1, KRT6B, KRT78, RPL36, AHNAK, KRT13, KRT10, RPL6, ITGB4, RCN2, NPM1, YBX3, SFPQ, SRP14, HNRNPK, LUC7L3, YBX1, TFAM, KRT1, ILF2, NSUN2, H2AZ2, RPL13, PYM1, TXN, LARP4B, XRCC6, HSPA9, CAPRIN1, SMARCC2, RPL5, HNRNPUL1, TMEM165, SMARCB1, TTN, TUBB4B, KRT2, RARS1, SNRPG, RPS7, SQOR, CPNE2, RPL4, RANBP2, NCBP1, RPS6, LRPPRC, DHX9
